Paper: PMC7297706
Gene lists read by software from the paper's tables and supplementary files (Rummagene). Names were converted to human gene symbols, whatever the organism studied; row order is not kept.

Column: 438_2020_Article_1666.nxml--Gene
Caption: prior GWAS analyses were tested for evidence of non-additive allele-allele interaction (dominance) effects. Just **2**  Tests for non-additive allelic effects in the discovery and replication samplesDominance deviationSEZMAT4SNTB1RD3LLAMA2ZBTB38CYP26A1TMC3FRMPD2
Genes (8): ZBTB38, CYP26A1, SNTB1, TMC3, ZMAT4, FRMPD2, RD3L, LAMA2
